Gene lists read by software from the paper's tables and supplementary files (Rummagene). Names were converted to human gene symbols, whatever the organism studied; row order is not kept.

Genes (18): FAU, HTR1E, RPS13, RPS15, RPS16, RPS17, RPS18, RPS19, RPS20, RPS21, RPS23, RPS24, RPS25, RPS26, RPS27, RPS28, RPS29, RPS5
Column: ja6c08250_si_001.pdf-1-S3

Genes (5): C2, C3, C4A, C5, C6
Column: ja6c08250_si_001.pdf-11-C1

Paper: PMC13587680
